Paper: PMC9860464
Gene lists read by software from the paper's tables and supplementary files (Rummagene). Names were converted to human gene symbols, whatever the organism studied; row order is not kept.

Column: v1.xml-TABLE_7-Gene
Genes (16): FLNA, LOX, ACTA2, THSD4, SLC2A10, BGN, COL3A1, PRKG1, FOXE3, FBN1, MAT2A, SKI, MFAP5, MYLK, NOTCH1, MYH11
